Source: Rummagene, which extracts columns of genes from supplementary tables. Genes are given as human symbols even where the study used another organism, and not in the table's order.

Genes (79): ACTA1 ACTA2 ACTB ACTC1 ACTG1 ALB AP1G1 AP1G2 AP1M1 AP1S1 AP2A2 AP2B1 AP2M1 AP2S1 APOBEC3G APOE BCL2L1 C3 CALM1 CALM2 CALM3 CASP3 CASP8 CASP9 CAV1 CCL3 CD2 CD247 CD4 CD81 CDK9 CLTC CREB3 CTNNA1 CXCR4 CYCS EEF1A1 ELANE EP300 EPB41 F2 FN1 FURIN HLA-A HSPA5 HSPD1 ICAM1 IFNG IL10 IL2 IL6 ITGAM ITGAV ITGB2 LCK MANEA MAPK1 MAPK14 MAPK8 MGAT4A MGAT4B MGAT4C MSN NFKB1 NFKBIA PAK1 PLIN3 PLK1 PRKCA PTPRC RABAC1 SDC1 SDC2 SPTBN1 SRC THBS1 TNF TP53 YWHAZ
Column: 1471-2105-15-26-S4.xls-Sheet1-MAPK1
Caption: as these interactions are supported by more than one methodology. In the Additional file **4**  Additional file 4Predicted interactions supported by more than one methodology  Click here for file

Genes (18): APOBEC3G CCL4 CCL5 CD28 CD4 HDAC6 IFNA16 IFNA2 IFNA7 IPO7 LCK MAPK1 MAPK3 NFKBIA PRKCQ TP53 UBB UBD
Column: 1471-2105-15-26.nxml--Human_protein
Caption: are found to be experimentally validated and these are shown in Tables 6 and **7**  Predicted interactions found from biclusters constructed using rows as human proteins and columns as viral proteins (Sl. No. 1 to 10) and rows as viral proteins and columns as human proteins(Sl. No. 11 to 24)CCL4CCL5HDAC6IPO7CD4NFKBIAAPOBEC3GTP53MAPK3UBBUBDMAPK1IFNA16IFNA7PRKCQLCKIFNA2CD28

Paper: PMC3922888
